Gene lists read by software from the paper's tables and supplementary files (Rummagene). Names were converted to human gene symbols, whatever the organism studied; row order is not kept.

Genes (20): BCL2, GAPDH, RASSF1, TCF3, PTEN, IRAK1, TUBB4B, CCND3, MDM2, SOCS3, AKT1, CCNG2, ID3, SOCS1, MCL1, STAT1, JAK2, UBR1, NFKBIA, STAT3
Column: oncotarget-08-27839-s003.docx-0-Gene
Caption: system (Bio-rad) using SsoFast™ EvaGreen® Supermix (Bio-rad). Primers used in qRT-PCR are provided in **Supplementary Table 2**

Paper: PMC5438612
